Paper: PMC6695770
Source: Rummagene, which extracts columns of genes from supplementary tables. Genes are given as human symbols even where the study used another organism, and not in the table's order.

Column: sensors-19-03303.nxml--Reconstructed_EMG_Sub-Bands
Caption: signals (A6, D1, …, D6) were obtained from their coefficients (cA6, cD1, …, cD1). **Table 1**  The frequency ranges of the seven EMG reconstructed sub-bandsD1D2D3D4D5D6A6
Genes (5): ACKR2, DIO2, DIO3, MAB21L3, TWF1
